Paper: PMC5832964
Gene lists read by software from the paper's tables and supplementary files (Rummagene). Names were converted to human gene symbols, whatever the organism studied; row order is not kept.

Column: v1.xml-TABLE_II-Gene
Genes (67): ZSWIM8, CYP1B1, NUP133, DUSP4, RRP1, RAI1, SYCE1L, PER3, SNAPC4, HEG1, USP53, BCORL1, GPN2, TCEAL2, IGFLR1, TAS2R42, BHLHE22, SDSL, INO80, PRMT7, ZNF34, RSPO1, SYDE2, TMC6, MPHOSPH9, LRRC36, UCHL3, ELMO3, RNF10, ANKRD24, HUWE1, FOXB1, LETM1, SCIMP, MAPKAPK5, NUCB1, GJD3, MKI67, VPS13C, UCP2, ZNF217, FSCN2, TG, KIF6, NPLOC4, XPO4, MALRD1, TP63, KMT5B, ASCC3, SVEP1, IRGC, ZNF677, ZNF418, KAZN, CPE, AP3M1, PIAS2, MYPN, MTMR6, MED15, HELT, PSME3IP1, LPL, ZNF20, INTS15, TNFRSF19
